Source: Rummagene, which extracts columns of genes from supplementary tables. Genes are given as human symbols even where the study used another organism, and not in the table's order.

Genes (228): ZNF638, WDHD1, AQR, PPHLN1, RNF20, ARID1A, UTP6, THRAP3, FBL, GTF2I, PHF5A, ISY1, CDKN2AIP, BRD4, ACTL6A, H1-10, ILF2, TCERG1, SRRM1, KRR1, HTATSF1, HDAC1, TOP2B, FOXP1, CTR9, RBBP6, MTA2, DNAJC8, SUPT5H, RSF1, RUNX1, DDX46, SAP30BP, CDYL, NAT10, CD2BP2, SART1, DNTTIP2, IMP4, ZCCHC8, DDX42, NOL11, BOP1, SAFB, RBM15, UPP1, PRPF3, C9orf78, PES1, RANGAP1, ZNF207, EWSR1, KIN, NIN, CSTF2, EBNA1BP2, PRPF19, IMP3, SMARCD2, FUS, PRPF6, DHX9, SON, POLDIP3, BYSL, TPR, BUD13, GATAD2B, DNTTIP1, TAF15, SLU7, SMC1A, PPP1R8, CBX8, BMS1, PSIP1, TRIM28, CCNT1, GATAD2A, XRCC1, MCM3, HMG20B, RBM5, SMARCC1, PRPF8, GNL3, THOC1, BUB3, CIZ1, XRCC6, DDX5, RBM10, RSRC2, WTAP, RRS1, POLR1G, EXOSC9, CCDC86, ZNF281, NOP53, CHD4, NUP155, CREBBP, GTF2F1, SF3B1, SF3A1, DDX47, PARP1, TLK1, JUNB, STAG1, POGZ, U2AF1, RBM25, USP36, EMSY, HDAC2, RAD17, DDX50, SMAD3, NOM1, POLE, CENPT, DDX21, XRN2, NUP153, PPIL2, SURF6, GABPA, PRPF40A, SENP1, EP300, CDK2, PRCC, JUN, GTF3C5, SRRM2, SNRPA1, ZNF512, C1orf174, DIS3, RRP1, SF3B2, IK, NOC2L, NCBP2, SIN3A, COIL, THOC3, NOC3L, EXOSC5, PQBP1, CHTF18, KIF4A, SF3A3, NOL6, CDCA8, TP53BP1, GMEB1, CSTF1, XRCC5, ZNF609, NOLC1, DDB1, SNRPA, TARDBP, RFC1, NSUN5, CXXC1, TCOF1, ZNF593, PPP1R10, ADAR, MCM5, KHDRBS1, SFPQ, RSL1D1, NR3C1, ZC3H14, GTF2E2, TBL3, RBM15B, C19orf47, GTF2E1, NR2C2, RBM22, SLTM, FTSJ3, HEATR1, PAPOLG, CDCA2, NFIC, CSTF3, MACROH2A2, RAD21, RCOR1, KHSRP, RBM28, RRP1B, API5, NOL7, BPTF, NONO, GNL2, GPKOW, CSTF2T, POLR2A, WBP11, ZNF326, PRPF4, IWS1, MPHOSPH10, NOSIP, GTPBP4, CPSF6, U2AF2, FNBP4, RBM3, TOE1, RNF40, ERF, CUL4B, PELP1, SNW1, CENPB, PNN, MTA1, PPIL4
Column: oc5c00520_si_003.xlsx-Tab2_TPs_and_FPs-FP; oc5c00520_si_004.xlsx-Tab3_TPs_and_FPs-FP

Genes (672): MRPS17, NAP1L1, FBRSL1, SYNJ2BP, PI4KB, YTHDF2, TRAPPC5, UPP1, UBR1, MAGEB2, BPNT2, COG1, NAA25, SARM1, PUM2, RAB8B, DACH1, SGSH, MIA2, TTK, VDAC1, ABCB7, ZNHIT6, SEC24B, MRPL3, MEF2D, FIS1, SNX30, TMEM97, MYO18A, RFC5, ATAT1, AGO1, NEK7, C11orf68, ATP6AP1, RBM17, EIF4G1, BAG3, HERC5, NUDT3, RNF169, USP37, VDAC3, IMPACT, ARHGAP5, AMOTL1, RTRAF, FASTKD1, SYNGR1, ASS1, ANKRD17, CACYBP, MTCH1, AMMECR1, SPAG9, FPGT, LEMD3, MPHOSPH8, SLC4A7, MTR, SPAG1, NUFIP2, JPT2, LDHAL6B, GLMN, BEND3, MFSD8, GLE1, PHIP, CENPI, MOXD1, GNB4, ARAP1, SHMT1, OSBPL11, MYCBP2, GIGYF2, FUBP3, TES, MAP2K2, PEX13, TGFBRAP1, QRSL1, CYBA, ARHGEF6, TBC1D17, VKORC1, ACTR5, PATL1, ASB6, RNF10, PRMT3, HIRA, SLC5A6, MT-ATP6, KDSR, AP2S1, PTBP3, TACC3, TNRC6B, TSEN54, DIPK2A, TOR1A, SIRT1, RPA3, MALT1, HELZ2, RTF2, SUMO3, POFUT1, OSTC, ARID1B, NOSIP, ATF6B, PGS1, MAPRE1, TSEN15, LANCL2, TMEM186, TMEM131L, NDOR1, REPS1, HSD17B11, NUMA1, TBC1D2B, EHMT2, MRPS34, SETD7, HAS1, NISCH, NFX1, ELOVL1, CDYL, TRIM26, PSMA7, SLC7A1, RXRB, POLR1B, SPATS2, MKRN2, EIF2AK4, NQO1, NIP7, FOXK1, KAT6A, NDUFAF4, MTNAP1, LAMTOR1, CAPN7, SMG5, EIF4E, AP1M1, ANAPC2, ZNF703, MARS2, WDR91, ZC3H7A, MTHFD2, EXOC6B, ORC5, NPLOC4, ILKAP, NCAPH2, TTC1, AMBRA1, ATP2B4, VPS4B, RFX1, GSTCD, USP39, YTHDF1, IVD, WDR33, MAEA, ATG7, CSNK1G3, SUPT4H1, EIF4ENIF1, SART1, TRMT61A, MAN1A1, NT5C3B, MRPL21, FASTKD2, USP22, SCAI, SGPP1, ATP5F1A, MYO1D, CARNMT1, VTI1B, FAM120B, BRD1, TSFM, DCAF11, UBE2Z, GCAT, SYPL1, MEPCE, MAGED1, CDC23, MAN1A2, RBM3, TOP3A, TIMM21, LYPLA2, FTO, IMP3, NFRKB, NUDT16L1, ZW10, DTD1, SCLY, GIT2, TBPL1, TLK2, TRIM27, TRIP11, TTI1, PSME2, SKIC8, ARHGEF16, MAVS, POLD1, APOBEC3B, UBAP2L, CAMK1, PSMA6, PI4K2B, PTDSS1, RPL10, UBE2D2, EED, APOO, GABARAP, WFS1, DHX40, RPP40, UFC1, SMARCD3, VRK2, EMG1, FANCA, LAMB1, SLC25A38, NME4, GALNT7, AFDN, PCGF1, SNX1, SLC25A33, ATAD1, SPEN, CPSF2, MRPL54, INPP4A, MSI2, ZFX, R3HDM1, MARK3, ATG3, PPP4R1, COQ6, RAB10, MAPRE2, CDC16, OGFOD1, SNX5, LSM2, ERC1, UTP4, FXR1, DPYSL5, CASC3, TLK1, ATP6V0D1, TUT1, SETD1A, UQCC3, SNUPN, HDHD2, WDR74, ALKBH6, CYB5B, PTCD1, LATS1, NUDT21, DAAM1, RELCH, ATG4C, PDP1, TARBP2, GPRASP2, ELP6, ARL6IP1, ORMDL1, SURF2, EDEM3, RBX1, MED17, CTNND1, PARS2, MPC1, VPS45, SKA2, CEP85, MAGOHB, PABPC4, GTPBP3, SCAF11, GTPBP1, PPP2R5C, SACK1D, SPRYD7, B4GAT1, FUNDC2, TBCE, TMEM43, ERP29, SLC25A19, CELF2, COMMD4, TMOD3, RPL32, OTUD4, RPL38, VAC14, VPS25, SLC38A2, DHRS7B, KIDINS220, CCNH, UTP3, SLC67A1, HNRNPDL, INTS4, DAGLB, TXLNG, CCT6B, MTFP1, RPL36AL, WDR73, EPC1, MARK4, USP34, RPS6KA1, HIKESHI, PRKAR1A, POLR3E, TUBGCP3, MOSPD2, PRRC2A, MINPP1, DYM, PPM1G, SLC30A7, ZNF512B, WIZ, ATPAF1, EPHA2, RPL31, TASOR2, CENPT, NFKB2, N4BP1, CAP1, MACO1, POLR2H, WDR4, GET4, SMC6, NAGLU, CNOT6, PDCD2, TIMM50, KLHL7, CAMK2G, IFT74, BUB1, TRABD, RNASEH2A, MYBBP1A, ATP5MK, ZNF326, BCAT2, METTL2B, AP1G2, TTLL4, SKP2, ATG5, YY1, USP33, HIC2, XYLT2, PRRC2C, B4GALT7, TPD52L2, STK11IP, XRCC1, RPS6KB2, EXOSC4, ETFDH, TMEM258, TBC1D23, DNMBP, PEX16, UBL5, SOAT1, YBX3, RPL18, TMEM115, UBLCP1, VPS51, PWP1, ANP32B, SAAL1, SCFD2, HNRNPR, PIK3R2, PARG, ANKHD1, PEX26, YRDC, PPIL3, GTF2H2, TSEN2, CADPS2, HMMR, SGK3, DMXL1, FHL1, SAMM50, DENND6A, MTX1, PCK2, RNASEL, RPF2, STMN1, PPOX, ATXN2L, RPS10, HEATR5A, KDELR3, KRAS, MTMR6, USP3, TRAPPC11, FAM234B, RICTOR, APH1A, MCAT, DCAF8, NOP10, FARSA, LONP2, WBP2, UBAP2, SLC67A2, ATIC, PRKRA, FYCO1, ATP5MG, RTCA, ELAVL2, PIAS2, EFR3A, SNX21, CDC27, PUM1, ASAH1, PHF10, POGK, EEF1AKMT4, MTX2, MAP1LC3B, REXO2, SUPT20H, GOLGA5, BRSK2, TOPBP1, TANGO6, FPGS, NME3, SPG21, CPSF4, MTFMT, KIAA1671, DNMT3B, MAP2K4, DBT, ST13, PGRMC2, LDLR, TMEM106B, PHPT1, TRIM41, DNM2, CCDC8, RBFOX2, ADAR, XPO6, CHAF1A, CAPRIN1, SLC27A3, DNAJB4, DDX47, SH3BGRL2, WARS2, GLYR1, NSD1, SCARB1, POLR3B, SAMD4B, CTDSPL2, UBE2A, VPS33A, STXBP5, AHNAK, NDRG3, ARMC8, CREBBP, HMOX2, R3HCC1, SPCS1, NUDT12, MKLN1, RFWD3, KIF18B, NRF1, MRPL50, CTTN, XPC, SLC35B2, RAP2B, CDK2, F8A1, SLC12A4, PHKA2, H3-7, FAIM, HSDL2, PELP1, NUP54, PHLPP1, DPH7, TDRD3, TBC1D5, WASF1, RNF14, SNRPD3, ADPGK, OTULIN, SC5D, DERL1, COG2, ULK3, HOOK3, PARN, RPL8, TMEM41B, G3BP1, TNRC6A, TSR3, MIOS, PREPL, EIF2S1, FYN, AGPAT4, OVCA2, PGAP4, ANXA5, DHX34, BLMH, RPL7, VDAC2, PRAME, WDR82, HAUS4, THAP11, SMYD5, TRRAP, TICAM2, TMEM161A, RRP7A, VPS18, PHKG2, ERH, TXLNA, WDR47, RADX, RNF5, FKBP5, RBM12B, LPGAT1, TSPAN6, ACAD11, ARHGEF7, BNIP1, TPM4, MRPS25, ZNF622, SIRT3, RPP30, PCSK6, PRPF39, SRP9, MIGA1, ICMT, MTARC1, OSBPL6, NRBP1, ARID2, KIF1C, LSM14A, GNA11, SGF29, IRAK1, SMG7, PRPF6, AAGAB, MGAT1, AKT3, ANAPC4, ARL8A, SECISBP2, ADI1, G3BP2, RAD54L2, SRSF5, VKORC1L1, DAZAP1, GNA13, LARP1B, GXYLT1, APIP, NHSL3, PABPC1, RMDN3, HERC2, CHUK, UBN2, FBXO7, VANGL1, SHOC2, RPP25L, TXNDC9, MOB1B, TOR2A, SURF4, MRPL41, TXNRD2, MT-ND5, MRPL13, RMDN1, VPS39, ARCN1, TACO1, RFK, FBXO45, DCP1A, ISCA1, UBR2, YIPF3, TRAPPC12, ATRX, BANF1, KDM5B, SMAD2, RP2, HCCS, TTC12
Column: oc5c00520_si_004.xlsx-Tab1_Stress_condition-Unnamed_1

Genes (365): ATXN2L, NHEJ1, DYM, RAF1, AAGAB, CERT1, KCTD10, SERINC1, SMARCD3, LANCL2, R3HDM1, SRSF5, SUPT20H, HIRA, TMEM179B, CCDC6, ZNF787, ARL6IP1, FAM3C, IFIT5, KDM5B, MAP1A, WWP2, SPAG9, ZNF362, EIF4E, OSBPL6, UBL5, NT5C3B, BPNT2, LPGAT1, UFC1, ERP29, H3-7, PCK2, CNOT6, DYRK1A, AP2S1, SAMD4B, EXOC6B, GPRASP2, ERC1, SUGP1, UBE2A, WIZ, TXNDC9, ZNF326, GOLM1, DNMT3B, ADI1, CARMIL1, PFKFB2, TPM4, MARK4, COQ10B, APOO, SRP9, TBK1, TRAPPC12, ALKBH7, DYNC1LI2, LONP2, CAMK2G, ADD2, PRRC2C, MSI2, XPO6, HERPUD1, ELOVL1, STXBP5, RBBP9, PARG, PARS2, HLA-B, ELF2, BCAR1, NFRKB, NME4, TRIP4, IFT74, KIF20B, PRKAA1, SNX1, YRDC, PPIL3, HMOX2, ARID4B, PALM2AKAP2, MIMS2, UQCC3, HMMR, CDK5RAP1, EIF4B, FBXO45, WBP2, HACD1, ATXN2, C2CD5, BAG3, HDHD2, CEP170B, TP53, RPP25L, TBC1D17, FYN, FAM234B, UBAP2L, SLC4A7, TTI1, FXR1, DPH7, TAF1, BSDC1, RBFOX2, SHMT1, NUMA1, PTRH1, KIF7, MOSPD2, MEPCE, RAB8B, ACLY, HERC1, CWC15, RPP40, HOOK3, RPP14, RPL26, G3BP2, CNOT3, NUFIP2, MRM3, PDCD4, ATPAF1, TXLNG, RFC5, PRKG1, UBLCP1, TACC3, TMEM258, ZYX, SKI, SYNJ1, CEP350, PUM1, MYO18A, CCNH, CASC3, MTDH, TDRD3, AMBRA1, PUS7L, STIM1, SLC12A6, VPS45, PTOV1, ZNHIT6, PHKA2, NCK1, KAT14, NRF1, EIF4ENIF1, EED, C5orf15, ARHGEF7, CTCF, C2CD2L, PI4KB, C11orf68, ACAD8, PACSIN3, PACS1, SYNJ2BP, FBXO7, GIGYF2, AP3S2, REXO2, SECISBP2, NUSAP1, KIAA1671, MAN1B1, TXLNA, CREBBP, G3BP1, FANCL, IST1, WDR7, ARHGEF16, CENPE, STMN1, TMBIM6, KTN1, MT-CO3, NDOR1, ANKRD17, KNTC1, ZFX, SH2D4A, TMED2, RBM3, SC5D, MATR3, CCT6B, DOCK11, TAOK2, WDCP, CAMSAP2, ALDH2, ERH, ZNF701, TMEM161A, ISCA1, IQCB1, UBAP2, UBE2T, PEX13, SNX5, SMG7, FAIM, TRAPPC5, MELK, TPD52L2, REPS1, WDR82, NFIA, HLA-A, METTL17, SLC25A28, CC2D1B, SPRYD7, MORF4L1, MOB1B, STK10, NCK2, MTNAP1, RAB3B, MCUB, ATP6AP1, NUDT16L1, TIMM17A, TMEM41B, SPTY2D1, CYB5B, DOCK4, RAB11FIP5, SNX30, MEF2D, PAXIP1, CDC27, PRRC2A, SPC24, PRSS3, GALE, FSD1, PDZD11, NEFM, CHAF1A, SPCS1, CLASP1, CYBA, RELCH, TBC1D22B, APOBEC3B, SEC62, SPEN, DMXL1, MADD, RPL31, ZCCHC8, TST, PGRMC2, FYCO1, MTX2, HCCS, GATD3, XRCC1, GTPBP1, AKR7A2, SLC38A2, STAMBP, ZMAT2, TSEN54, SACK1D, ERAL1, TBC1D5, METTL3, GOLGA3, TXNRD2, SKP2, LSM14A, PLTP, BRSK2, PTPN14, NUDT21, SLC67A2, FANCA, PRKD1, ZNF22, PPFIBP1, POLD1, COQ6, DAGLB, LGALS3BP, HSPA2, MACO1, SURF2, MPC1, POLR3E, JPT2, USP37, TOR2A, HIC2, UBE2E2, KIF18B, SPR, YTHDF2, ATP5MK, FASTKD1, SLC25A38, NPLOC4, CSNK1G3, ANXA7, AHNAK, MYO9B, WDR33, HIKESHI, ALKBH6, CDC7, PRORP, DNM2, RAB43, MAN1A1, SIRT3, OGFOD1, PCGF1, USP19, PSEN2, CD99, RSBN1L, RBMS2, RBM12B, APIP, CHN1, EPS15L1, KDM4B, AMOTL1, OTUD4, RRBP1, DPYSL5, WASF1, CLIC4, AP1G2, TSPAN6, CEP170, CAPRIN1, SCAF11, DAAM1, CAMSAP3, CTDSPL2, DCTN2, TRRAP, SCRN1, CSTB, BLMH, CENPT
Column: oc5c00520_si_004.xlsx-Tab2_Basal_conditions-Unnamed_1

Genes (70): OGFOD1, TIAL1, DDX6, LARP1, NANOS3, CELF1, MCRIP2, MCRIP1, ATXN2, YTHDF2, ELAVL1, PABPC4, RBPMS, STAU1, LARP4, PABPC4L, EIF4E, EIF2S1, ZFAND1, YTHDF1, TRIM25, KHSRP, BPI, GRB7, KPNB1, RC3H2, RPTOR, LSM14A, HNRNPK, CTSG, PABPC1, PRKAA2, PABPC1L, KPNA2, DYRK3, MBNL1, DDX19A, DHX36, PUM1, DDX3X, YTHDF3, PUM2, LIN28A, FMR1, RC3H1, NUFIP2, ATXN2L, LARP4B, G3BP1, ENDOV, YBX1, PQBP1, RNF135, CAPRIN1, PABPC5, VCP, HABP4, IGF2BP1, RBFOX1, TIA1, RBM4, DDX25, G3BP2, CIRBP, DDX19B, GIGYF2, ZFP36, STAU2, ROCK1, DDX1
Column: oc5c00520_si_004.xlsx-Tab3_TPs_and_FPs-TP

Genes (264): POLDIP3, NEFM, DENR, UNC45A, AKR1B10, HPX, TES, ZNF428, EEF1D, F10, XDH, LTV1, ACTN2, PNKD, ATAD5, ITIH4, NOP53, IKBKG, KATNB1, PRELP, RAC2, MYH4, EHD2, SPTB, ENO3, KCMF1, CRIP1, FERMT3, ABCA6, GGA1, SNAP29, CEP55, LMNB1, KHDC4, UTP14A, RTN2, HSD3B7, SNTA1, TF, ADSS1, CFB, ME1, GTSE1, VWA8, SQOR, NEDD4, PFKM, STAM, RAPGEF6, KLHL41, CAMK2G, TNNT3, EPB41L4A, BSDC1, PGAM2, CAMK1D, HAL, TRAFD1, HDIP1, H1-3, PCOLCE, CNN3, RYR1, HSPD1, CKMT2, ATP2A1, WBP11, SRRM1, MYL1, CITED1, MBNL2, SH3GL1, RBSN, MFF, C3, CES1, MYL11, GSTA4, GPRIN3, CD2AP, FGB, ACLY, PYGM, MAOB, BMP2K, CKM, C6, FKBP15, SERPINB6, CHMP2B, PRXL2B, NDRG2, NPEPL1, GFPT2, TSSC4, MPZ, TOX4, MYBPC1, CNN2, LRRFIP1, DAB2, SLX9, TMEM126B, CRYAB, MRC1, KNG1, ACTA1, OGN, CLINT1, ITGAM, NEFL, PHOSPHO1, CD36, LZTFL1, TPM2, SRGAP2, GDA, DDX19B, LEO1, ACE, DYSF, THRAP3, ACADL, GPX5, LTF, ANXA1, MAP4, CAVIN1, EPX, WASF2, SESN2, PDLIM3, SRL, UBXN7, UBAP2L, TXNL4A, VWA5A, ATP1B2, NAGA, TNXB, MBP, SERBP1, SRRM2, SRSF11, COQ10A, CEP41, GPD1, SUCLA2, MYOM2, FTH1, UBXN4, ITSN1, ITIH3, PRRC2B, AUH, ARHGEF10, PLG, DES, DERL1, GPX3, ATP1A2, GTF2F2, TMPO, NOLC1, SLC25A12, LGI1, GSTM1, SACK1H, TTN, BCAR1, FABP4, EIF4G1, CDC20, TPM1, NGDN, MYEF2, PRRC2C, TRIR, SF1, RRP1B, IL1RAP, LMNA, DPYSL3, HNRNPM, AOC3, EIF4B, ITIH2, LZIC, MAN2C1, BID, H1-0, C8B, CP, ZNF518A, ARHGAP21, CFI, CACNA2D1, TRIOBP, AHNAK, HSPB1, CTTN, PPP1R2, MRTFA, CA3, ACTN3, TNS1, NUP153, CAV1, TJAP1, MAOA, H1-4, OSBPL10, F13A1, SHC1, FLT1, PSMD5, PRRC2A, WFS1, FIP1L1, LMO7, CLIP1, MED13, BCLAF1, MVP, MYBPC2, LDB3, REPS1, CCP110, ZBTB21, YIPF4, VIM, TNNI2, DNM1, CHCHD3, CSRP2, ATG9A, DYNC1LI2, BIN1, MYOM1, C1orf35, FAM117B, JPH1, H1-2, HP, NUDT5, ZNF326, ANXA3, ATXN2L, A2M, ADH7, S100A6, FABP3, RNF126, SNAP23, DBN1, BTF3, ZRANB2, ZC3H11A, AUP1, SERPIND1, LMNB2, MTDH, FGG, SARNP
Column: oc5c00520_si_005.xlsx-Tab1_Enriched_proteins_in_tumor-Unnamed_1

Paper: PMC12464768 (part 3 of 3)
